Paper: PMC7235327
Source: Rummagene, which extracts columns of genes from supplementary tables. Genes are given as human symbols even where the study used another organism, and not in the table's order.

Column: fcell-08-00341.nxml--Gene
Caption: All primers were designed using Primer Blast software1 (**Table 1**)  Primer designRPL19PPIACALM1CASP3CITED1DLDFURINGSTM1HNRNPDLIL6JSP1PTGS2TGFB3
Genes (13): CALM1, CASP3, CITED1, DLD, DUSP22, FURIN, GSTM1, HNRNPDL, IL6, PPIA, PTGS2, RPL19, TGFB3
